Paper: PMC7540971
Gene lists read by software from the paper's tables and supplementary files (Rummagene). Names were converted to human gene symbols, whatever the organism studied; row order is not kept.

Column: CAS-111-3516.nxml--Protein
Caption: the 2nd minigene. ZMYM6 was not found in the 2nd minigene. A total of **1**  Candidate cross–reactive peptides for #25‐8WT1SGSM3KCNQ3TTNVIMRTTN
Genes (6): WT1, TTN, KCNQ3, RTTN, SGSM3, VIM
